Paper: PMC4414381
Gene lists read by software from the paper's tables and supplementary files (Rummagene). Names were converted to human gene symbols, whatever the organism studied; row order is not kept.

Column: 12917_2015_Article_376.pdf-3-Gene
Genes (8): CCL20 CCL5 IL10 IL1A IL6 LBP TLR2 TLR4
